Source: Rummagene, which extracts columns of genes from supplementary tables. Genes are given as human symbols even where the study used another organism, and not in the table's order.

Genes (6): FUT2, MGAT5, OGA, SLC2A1, SLC2A2, SLC2A4
Column: v1.xml-Table_2-Protein

Genes (5): ANGPTL3, CREB3L3, LRP1, PLTP, SCAP
Column: v1.xml-Table_3-Protein

Paper: PMC13579979
